Paper: PMC11831233 (part 6 of 20)
Gene lists read by software from the paper's tables and supplementary files (Rummagene). Names were converted to human gene symbols, whatever the organism studied; row order is not kept.

Column: NIHMS2052781-supplement-4.xlsx-22Rv1_10kb_596_UP_in_CPSF1sh-Unnamed_6
Genes (579): C1orf174, HMGXB4, ILDR1, TYRO3, CRTAP, USP9X, BCOR, CFAP144, RIOK2, NCCRP1, NARS1, PPIH, ZBED4, TARDBP, RAPSN, SON, NBPF10, BANF1, CLEC18B, RPS15A, CUL4A, H4C4, DUT, ADCY10, REV1, SPPL3, CERS6, EDA2R, SPOUT1, RBM8A, NDUFC2, DDIT3, GTF3C6, IVNS1ABP, FBXL18, ATF5, SRPRA, WWC1, BLTP1, RPSA, ITGB1, S100A10, FANCC, IARS1, ARFGEF1, LRRC8A, QRSL1, PARG, PLPP1, NPEPPS, RAB11FIP4, MAPK14, TYSND1, CREBBP, MMP16, TSPYL1, DNAAF5, LRRCC1, CPO, TXNDC12, COX16, NUP210, CERS2, SLC39A10, LSM14A, YTHDC1, ZNF24, SRGAP1, RIT1, PNP, TMEM39A, ATXN3, JAGN1, GTPBP4, SLC25A3, ZBTB39, COPS4, RPF2, ARHGEF26, ARFGEF3, METAP2, UBR3, SEC22A, NOP16, AKIRIN1, BFAR, STEAP2, USP8, RNMT, CDK2AP1, FNDC3B, REPIN1, SCUBE2, CERT1, DNAJC13, H3-3A, GALNT3, LTAP1, SSX2, HNRNPH1, TOMM20, NUF2, AP1S1, SLC30A5, TAF1D, USP15, RPRD1B, TMEM11, ZNF107, SMAD4, TOMM70, ZNF276, SNRPA, RNF7, ZNF519, HNRNPDL, TET3, CFAP69, GLUD1, RPL37, RIMS3, GRIN3A, TYMS, RAB7A, SMARCA4, HNRNPAB, PIAS2, MAP1LC3B, MRPL36, RSPH4A, C1orf116, CCZ1, MLEC, ZNF567, YWHAQ, RECQL, BPNT2, SLC25A43, FAM110B, LMNB1, UBE2D3, MRTFB, PEX2, SELENOP, SFPQ, NOB1, FBXO46, GMPS, UCK1, YAE1, CHMP4C, NACC1, ARV1, GTPBP10, UBE2E3, POLB, EPHB3, ATF6, FAM204A, CDC42BPG, RPL15, CALML4, ATG12, PEX11B, METTL2B, PHLDA3, EMC6, PIP4K2A, SACK1H, CISD1, EIF4G2, GUCA1B, CATSPERB, MCL1, PSMG2, PRAG1, ERRFI1, CSKMT, AP1M1, RGPD5, CDK14, HDAC2, TOB2, CIAO2A, GPATCH1, MTRF1, SINHCAF, VTI1B, NEK9, SQSTM1, SLC66A2, POLR2I, INTS4, CTXN1, CROT, PPP2R2A, RBBP4, RIPK2, MMADHC, H2BC15, MAP3K7, ADH5, NLK, UBE2R2, GAK, RPS6KB1, FAM120B, SRRM4, RBBP7, DNAJB13, HAT1, ARHGAP11B, HAPLN2, MTRFR, RNF216, CCDC166, EIF3E, GMNN, NSA2, WBP11, EIF4E2, RPN2, AMD1, RB1, SKIC8, TGIF1, DDIT4L, CREBL2, GRHL2, ZKSCAN5, CTDSP2, SLC25A40, KLHDC10, MORF4L2, ZNF800, RIOX2, PTGR1, GUCY1A2, SLC30A9, RTCB, MCM4, EIF4A3, MRPL17, UBB, TXNRD1, CDC25A, USP38, NSFL1C, ARIH1, UQCRH, BLZF1, MICU2, NEURL1B, RPS29, TBK1, CBLN2, RARS1, HSPA8, DYNLL2, RGPD6, EIF4H, PPIE, CHD1L, PDHX, GALNT10, MRPS10, DOCK7, THUMPD3, H2AZ2, RELL1, H2BC5, DRAM2, RBMX, FAM219A, HSD17B11, SLC25A27, POLR3E, RCC1L, BCAP29, DYRK4, CNIH4, STON2, PHF20L1, ZNF91, TMEM167A, RTL8A, SSX2B, TRIM66, ZNF174, KDM5C, UQCC1, KIF5B, ACACA, WHAMM, TPR, HDGFL2, MAST2, PIK3C3, BOP1, NCAPD3, PDE4A, NUCLEOLIN, MRPL51, TLE3, MED23, PPIF, CYFIP1, ALG9, NDST1, ZNF85, RAD50, MOB2, FERRY3, MDM4, VGLL4, MAL2, TPT1, UGT2B15, GNB2, PATZ1, TRIM59, USP54, SPATS2, CTNND1, CHCHD3, ZNF627, GART, PAK4, TSG101, NAA50, DTWD1, PSMD5, RPS6, GPI, TASP1, EPHX3, FZD5, TXNRD2, SZRD1, CNOT7, HECTD4, MYO19, VPS8, PRPSAP1, VILL, PHF8, SLIRP, LONP2, DDX56, POGK, CYB561, RAB35, FBXO9, POLR1C, CCNJ, RPS27, STAT1, PPP2R1B, MRPS27, HILPDA, EIF3I, FH, DR1, PPP6R2, SPINT1, FKBP5, TASOR2, USP40, CCZ1B, PCBP1, PEBP1, KANSL2, PMS1, ARHGEF11, DDB2, STK25, TRA2B, MAP2K4, FAM193A, EPHA3, HBS1L, SLC30A7, AEBP2, PPP3CA, GIN1, ELP4, RPS12, PPP4R3A, INTS6, SPCS1, ADIPOR1, RHOBTB1, AIMP1, LDHA, SF1, RPS23, HSPD1, EXOSC8, KCTD20, DNAJA2, H4C8, NUCKS1, CYBRD1, CDC40, SPINT2, SBNO1, ZNF500, RCC1, SLC25A26, LASP1, FKBP3, LARP7, TBC1D3G, H1-10, EIF1AY, RAD1, TBCA, CSTF2T, SEC31B, MZT1, COMMD2, CAND1, APBB1IP, CTAG1B, CCDC174, SMCO4, HK1, LARP1, SLC4A1AP, MAGEF1, HMGB2, HNRNPC, DDX17, NFIX, MOAP1, LDHB, MRPS23, CAMK2D, TMEM178B, COPB1, SELENOT, PRRC2C, SRSF6, FAABTP, PARP9, DUSP3, CTBP2, DDX41, AKAP9, PTPRB, GLUL, AEN, LSM6, NBPF12, CKAP4, PTPA, TTC21B, ANKS1A, THEM4, H4C16, RPL14, USF3, SESN1, NSUN2, ATG14, SETMAR, CCDC18, ATXN2, PPP2CB, IER5, MLPH, RPS19, NAPG, GALNT1, MRPL57, DNAJC22, RASAL2, TXN, DENND1A, C1orf198, TMPO, MKI67, ANAPC16, VHLL, EEF1A1, FANCL, RSL24D1, ZNF706, RPS20, ACP6, UCK2, BTF3L4, BTG1, HNRNPH3, PPP2R5A, AASDH, RABGGTB, RAB21, IRX3, SPINK1, ZNF737, NUDT4, PSAT1, ALPK3, TMBIM6, EPM2AIP1, CCNT1, SRSF4, KICS2, NOL7, CD2BP2, ISG20, YWHAZ, MPP3, NKX3-1, TAF9, NBPF9, PTGES3, JUND, RPL13, PDCD4, HNRNPK, ATP5F1A, FAM13A, DIS3, GPALPP1, SNED1, ESYT2, SLC25A5, TIMM21, BCAS2, MAP6D1, BAZ2A, HSPA9, HMGB1, PMPCB, ATXN2L, ALDH3A2, DCTN5, SLC9B2, ATXN7L3B, ANKRD46, PLAAT3, OCRL, MAP3K3, KBTBD2, NUP54, TRIR, RSPH10B2, RPL3, MED29, ZNF326, HNRNPA2B1, SEMA6A, NCKIPSD, ACRV1, LACTB2, KIF11, F11R, DCTN2, VRK3, CSNK1A1, DOK6, GPC6, TMEFF2, SYT4, RPS6KC1, SDHD, TMEM59, SNX27, NSMCE2, INO80, NDUFS5, DNAJB4, RPTOR, CBX5, CCNG1, PPP2R1A, NBPF11

Column: NIHMS2052781-supplement-4.xlsx-22Rv1_10kb_723_DOWN_in_CPSF1sh-Unnamed_6
Genes (683): FAM149B1, STN1, SNU13, ZNF714, PEX11G, TTI2, TAS2R30, CTNS, RBM12B, CPLX1, SPPL2A, ATAD5, FABP12, NCR3LG1, MELK, KRR1, ZNF273, EHF, BCKDHB, NKX2-8, SEH1L, EMC10, PXMP4, CCDC169, NCBP3, SAXO5, ZNF263, ZNF584, SFXN4, MRPL30, METTL22, BTBD8, SHE, AASS, CYCS, GBP2, SP140, SLC22A7, NCOA2, ASB6, TIAL1, TOX3, CDC73, STX17, NRL, NEURL1, CEP57L1, AP3M1, TCF3, DGAT1, ZDHHC2, KHNYN, WDR31, FDFT1, TAF1L, PPIC, SPTBN4, PDCD2L, SIRAL1, TRPT1, RNF141, AVPR1A, FAM227A, BCKDK, CYP20A1, KIF2C, DDX50, ESPL1, CCNH, VPS9D1, ARRDC1, ZNF727, BRCC3, SMPDL3A, PRXL2A, ALDOC, ERCC8, TFAP2D, ZC4H2, TRIM52, CTBS, SLC35G6, CASTOR2, GABRA2, BTF3, PNKP, STARD10, SLC60A2, EIF3CL, ADGRL1, PHLDB3, OAS1, TMEM65, NDUFB10, B3GALNT2, TMEM106A, POMK, APPBP2, SPDYE2B, RBMS2, TCN2, LRRN4CL, KRTAP6-2, ZNF696, CLDN7, COQ2, ALYREF, SLC52A1, KIAA1586, TRIM7, MORC3, ACP3, GALNTL5, ZNF765, ZNF841, UBE2D4, MCM8, ARB2A, TRHDE, TUT1, STAC, RPL4, PAQR7, MCAT, GREM1, C1QTNF9B, RAB19, CBLC, CDKL3, C19orf25, XPNPEP3, MTIF2, CYP2A13, ZNF620, UTS2R, PRR11, ARHGEF38, INTS12, KLHL12, TMEM70, ZNF526, TNFRSF13C, OIP5, BBS7, PUSL1, FANCB, CIP2A, P4HA2, SNX33, BEST4, SC5D, AHCY, DNAJC28, ARVCF, CLCC1, FASTKD2, TTLL12, BRD8, APOOL, ZNF852, CENPM, ST3GAL2, CATSPER2, LRP1B, TMEM230, ZNF571, D2HGDH, GGACT, PARVA, GOLGA8Q, POTEF, PI4K2B, ASIC1, P4HA1, PDXDC1, CABP4, FDXACB1, ARL14, FBXO6, ULK3, CFC1, ZNF484, STUB1, ENDOU, ALG10B, H3-5, RNGTT, HASPIN, FCRL5, ECD, HTR3E, DHRS4, PRRT3, CNIH1, OR51B5, AHRR, TMEM185B, TOM1L1, BRCA2, LZTR1, MANEAL, MSL1, WDR89, GCAT, GNA11, CGB2, DCXR, AAR2, HGS, SPEG, RANBP2, PGK1, PTPRJ, BNIP3, POLR1E, C19orf18, SERINC1, RHNO1, ZSCAN5A, NAGA, GEMIN4, STYXL1, AP2S1, AGAP2, MED25, NAALADL2, C1QTNF9, APPL2, COMTD1, SARM1, DYM, ZNF573, OSER1, MED19, JHY, KISS1R, YIPF2, SPO11, ITGAM, NPTX1, CHEK2, CKLF, RPS6KA6, GLG1, PLEKHA7, ORAI1, BCL2, PLEKHA5, PIK3C2A, HES4, EIF2S3, LIN7B, ALDH3B1, FADS1, CXCL17, MINDY2, TEAD4, RALGPS1, C2orf68, IL24, FHL3, MRPL3, FAM151B, CCDC34, MMACHC, ARHGEF16, CENPI, SLX1B, KLK12, AAK1, AIRE, MBOAT7, METTL6, ZC3HAV1L, SLC25A45, NMD3, RAB39A, PHLDB2, NEBL, FBXW9, MPZ, SPTBN2, CTDSPL2, ACTG2, GDF11, MORN3, NOCT, KCNT2, SLC25A15, GNL3L, NOL8, SS18, PGD, ABCC9, HAVCR2, ANGPTL4, TCF12, RTKN, TPI1, NOD1, KYAT1, IZUMO2, LRRC8E, RFC2, KLRG2, DYNC1I2, NUCB2, STXBP5, ZNF320, DNPEP, LRRC15, ERBB3, LIMS3, ZNF525, KIF24, ZNF576, PROKR2, ODF2L, B3GALT5, TCIRG1, ROPN1, CGB1, TSPAN31, ATR, MSS51, TRIM56, ABCC2, PPFIA3, GPR162, YJU2B, HMBS, PMS2, LHFPL3, ST6GALNAC1, UBE2I, ULBP3, NIT1, TLCD2, UTP15, RAD51D, TRIM74, HORMAD1, ZNF648, TTLL4, NEIL2, ASL, STRAP, SET, ERCC1, PSENEN, INCA1, SP140L, METTL15, ZNF66, URI1, ARSB, NUDT16, UBQLN2, UGGT1, PSPH, CCDC134, PPARD, UPK3B, ALG10, NMUR1, GADD45GIP1, HNRNPUL1, TRIM60, C5AR2, PHB2, TNPO3, ZDHHC20, HMOX1, OR8A1, OR10D3, FUT2, ZNF264, TTC31, TMLHE, DMRTC1B, RIBC2, GK5, BCL7A, NDUFAF2, PGGT1B, TAS2R19, SSTR2, IDH2, ZFP14, TRIM73, TRIM44, ZNF221, MIGA1, ABRAXAS1, WDR73, COMMD1, TMED10, CDC20, ACTL9, FBLIM1, PCLAF, SYNJ2BP, CTC1, CXorf38, SETDB2, ACOX1, ESRP2, MRPL42, AKR7A3, CFC1B, H2BC9, SPESP1, MPI, MBD6, OR6C65, GINM1, SOCS7, ACBD7, MAP2K6, FBXO25, ZNF649, INVS, CDH15, DNAJC24, UQCR11, TNFRSF10A, PRIM1, NME6, PEX6, PUS7L, ZNF224, ACP2, KLHL2, FRRS1, PANX3, PLCXD1, GOLGA8T, DENND2B, TTYH3, DDX6, SBF1, AIFM3, TUBGCP4, DUSP16, LINGO1, ADCK2, KCNAB3, FANCG, WNT8B, COA8, ENO2, MVB12A, CHORDC1, SNRPD3, AKR7A2, SAP30, PYROXD1, FZD2, BROX, ALAD, HAVCR1, KLRD1, SPRYD4, NFXL1, ZNF283, SUV39H2, CNPY3, ITPR2, ZBTB25, AGPAT5, FNBP1, MNS1, MEA1, TMEM141, MIP, SNRPG, HSPB2, ACOT11, NUPR1, FBXL20, DDRGK1, SUMO1, SLC25A30, POLR3H, CA5B, ANO5, SMARCC2, RTTN, TBX1, B4GALT7, CKS1B, CMC2, CEP152, SRSF1, EEF2K, ZBTB7A, NHS, HSD17B14, CENPL, CTCFL, EML6, CRB3, S1PR2, PLA2G2A, PHACTR4, POTEJ, ANGEL1, PLOD2, INTS1, GSTCD, SNX12, ZNF439, NR2F2, SNURF, MOB1A, RARS2, WFDC11, PEX10, SPTLC1, RAD51, CSNK2A3, RGPD4, TMX1, MARCHF2, CLN6, EIF2B3, TIMELESS, COQ7, LCP2, POLR2D, TRNP1, SCIN, LDLRAD3, ERLIN2, SLC34A2, OR2B11, MAOB, SSX4B, BCL7C, RETSAT, DHRS13, TPD52, RPL13A, CYP2E1, MSANTD3, CPT1A, TMX2, PLAA, OST4, HGH1, SMIM9, NEMP2, SSR3, RNF5, BUB1B, HMGA1, NCEH1, PAM, EXOSC2, ID2, EXOSC1, TRABD, SGCZ, KNOP1, FAM86B2, SMCR8, KLHL11, SNRPD1, AXL, TRPV2, PLOD3, VMA12, EEIG1, COLEC12, ANKRD36, MLLT1, PPM1N, ZNF426, RNASEH1, YY1AP1, FUS, MAVS, TNC, C6orf58, TM7SF3, LIPG, SENP5, RLIM, TRMT2B, FOXRED1, PUS10, POTEE, MEMO1, CATSPERG, PBXIP1, PLEKHA8, TMEM107, DRC10, NCAPG2, TCEA3, PLEKHA1, SIRT5, NDOR1, XRCC2, FHIP1A, DDX53, GALR2, SPRING1, CBX2, PDPR, FAM47B, FCMR, ZBTB20, OR5AN1, COA7, GSTZ1, TNNI3, PBLD, RPL26L1, MCTP2, RAB3GAP2, INCENP, HMGB3, TMEM45B, ACOXL, ARF3, MTNR1A, SUPT6H, BORCS5, SPMAP2L, TMED7, TAF13, METTL2A, CD68, PLBD2, CDK11A, SLX1A, ZNF624, PLVAP, TMSB10, POTEI, KLHDC3, CHRNA5, SEC24C, CDR2L, LHPP, TIPRL, CIAO1, XYLB, GK, MIB1, CARD8, PCM1, EIF3C, NXF1, GOLGA8K, TIA1, GOLGA8R, RGP1, NUP62CL, PAH, BMP6, FSCN2, DCAKD, ZBTB16, POLR2J3, RASA4B, TXNDC9, GLUD2, BAIAP2, CERS4, PTPN6, MRPS30, DARS2, MYLK3, PRCD, VRK2, CHP1, ADRB1, HVCN1, NOD2, LIG3, SMYD4

Column: NIHMS2052781-supplement-5.xlsx-LNCaP_10kb_1572_QI_genes-LNCaP_10kb_QI_genes
Genes (1563): TCTN1, COLEC12, ATXN7L2, EIF2A, USP46, NEMF, SPIN1, RPS14, ATP6V1D, FASTKD2, COPB2, FAM219B, RPS16, NUMB, CAMK2D, ATP5MC2, CHLSN, ENPP5, POLD4, KRTCAP3, PTPRA, ATAD1, ORMDL1, PSEN1, ABCD4, KNTC1, ZNF830, N4BP2L2, ORAI3, SLC30A4, ITCH, HOOK2, TYRO3, ABHD8, STK4, MTAP, COX11, ARHGAP11A, TMEM185B, EEF2, MPP3, LRIF1, EIF2S3, RCCD1, MRPS21, UGT2B17, PRCP, MYC, NBR1, TMEM107, BLTP1, TIAL1, GUCD1, RETREG1, CDKN2A, MTMR3, EML2, DGAT1, SZT2, VPS13C, ADNP2, CSTF1, SH3BP5L, PET117, NFE2L2, RUMY4, STEAP2, DFFA, ATF1, HDHD5, EEF1A1, SVIP, TYSND1, PROCR, FARP1, SPATC1L, GATAD1, PPP1R14C, EIF2AK1, HEMK2, FOLH1, URB1, TACO1, WASF2, CEP170, PSMD4, COX20, NFKB2, SYT4, RPL15, KAT7, ARFIP2, LRRC42, MAD2L1BP, RAI14, TMEM60, NCKIPSD, CATSPER2, ASXL2, EEF1B2, ZNF300, GDPD1, ZFP90, TSEN34, PTPDC1, TSPAN15, TTC19, WRN, RHOF, LAMP2, PTMS, TRIM52, CALU, CBFA2T2, BTBD2, PRKCI, TP53BP1, YAP1, FBXO3, PLCB3, KNSTRN, SAV1, SMARCA2, VPS52, STEEP1, ADA, DTWD1, DCAF8, FIGNL1, DDX41, BID, ATM, IVNS1ABP, VDR, CLDN12, RPS6KB1, TMEM209, RPS6KA1, NEK4, FADS2, PPWD1, PRRT3, RABGGTB, GTF2H2C, MYO6, SLC43A1, KDM2B, SNX21, SLC25A26, MTERF2, TMEM238, ZNF528, OPLAH, TTI1, TBK1, TMEM256, BAG4, MXI1, RPL18, ALKBH3, DCAF7, ALDH2, AHDC1, SUSD6, TFDP2, FAM193A, YIF1B, THUMPD3, RPL3, PARPBP, HSF2, RAPGEF1, LUC7L3, HSD17B7, EIF1, ZMYM3, TCF20, NSRP1, PKIG, TNKS2, NOA1, DIP2A, HMGN1, MLH3, MED28, PNRC1, ZNF611, TNIP1, TMEM161A, F12, PPP1R2, TULP4, PIGV, SIPA1, IDS, CXADR, PARP3, KLHL28, EIF5B, RPL37, TMC6, MRPS31, TOGARAM1, DSTYK, SCNM1, UCKL1, H1-10, RSL24D1, RBFA, ST6GALNAC6, MGST1, SLC71A1, CBX1, PAAF1, BCL3, PARP16, IAH1, AP3M2, RPS20, SETD6, SVBP, MYO10, TRIM65, TMPRSS2, KLK3, INPP4A, PPP3CA, TMEM214, BAZ2B, COMMD2, GPSM2, PCK2, RNF215, KATNBL1, INTS4, RPS3A, ST6GALNAC4, TAF1D, CCDC149, B3GALT4, TCEAL4, ACBD6, NHP2, TK2, GNAZ, TLE3, PSMB1, SLC16A1, BBS2, ZBTB37, NETO1, RPS25, SMIM30, COA5, PFKP, CCNI, SUGP2, MACROD1, EIF4A2, TTC6, PCID2, CCZ1B, FADS1, TAPBPL, BPNT2, CHCHD5, DHRS11, CLIC4, PATJ, ROCK1, OSBPL9, HIP1, UBTD2, GID4, ARF6, FBXO21, UBXN7, HDGF, CDC42SE1, TOPBP1, PDE8A, ZFAND1, SLU7, SNRPD2, C19orf81, TMF1, RNF149, UGT2B15, DEPDC5, PCMTD1, MISO1, GEMIN4, MAP4K2, KYAT3, NPDC1, ZNF639, NR1D2, SLC52A3, WDTC1, CCDC125, TBC1D20, AKIP1, ARLN, ACTR3C, MYCL, TSPAN6, SLC38A9, MMP16, N4BP1, NFKBIL1, FAAH, C1GALT1C1, ROGDI, CDPF1, NDUFA3, APH1A, ZNF559, MTARC1, PANK3, DSN1, CDYL, TAOK1, GNA13, BUB1B, ZSCAN29, NOSTRIN, TAF1B, LCORL, TBC1D32, MIA3, WDR59, MOV10, SRR, RAD1, DCPS, TSSK6, CCNL1, PALLD, IFT56, CDKAL1, KLC1, XPA, SEMA3G, SENP6, NOP53, MAGOHB, HEATR6, P4HA1, LAMA5, SH3D19, ZNF33B, RPUSD2, ARHGEF35, NBPF10, C18orf21, ZNF610, TSN, TIMELESS, C15orf61, FAM89A, CDC50A, PRORP, KMT2E, PLA2G2A, PTPN18, BDH1, CREBZF, NSL1, DCTN6, RRAGD, ASCC1, KIAA0930, ARRDC3, TNFAIP1, ZNF445, MAML3, CHID1, SLC7A11, ASB1, TAF9, HERPUD2, SLC30A9, ZMAT2, NKAP, NBPF11, NAE1, SCMH1, CHMP3, IFT81, FBXO34, UHMK1, IFT88, MAN2C1, ZNF814, RHOB, HSD17B12, COQ5, HDAC7, REV1, GABPB2, GSTM3, FPGS, LAMTOR4, DPP7, PRKRIP1, PIK3CD, CISD2, CENPF, SPRING1, SETD4, NUDT4, ATG14, PEX19, MRPL43, FBXW4, NARF, ATP2C2, MECR, VIPAS39, TRIM38, DLGAP5, DDHD2, ATXN2L, ILRUN, SPCS2, RNF111, SMYD3, FBXL5, BCKDK, ULK3, CFAP97, AR, RBCK1, TACC2, BIVM, GPATCH8, XRCC1, MKRN2, MED19, EXOC1, NABP1, SRP72, WDFY1, ELOVL5, PCSK4, TLCD1, ZNF85, GPN1, THRB, HOXB13, GPI, COL18A1, RPL36, MEX3A, MSRB2, RUFY3, CAST, USP13, HAUS3, DVL2, FER, ECI2, NSMAF, RBM48, FARS2, FN3KRP, HSP90B1, ZNF33A, USP40, NBPF9, TMEFF2, SMG1, ZNF844, SCNN1A, SLC68A1, CKMT1B, ZNF276, ZNF226, NDUFA1, NSMF, MRTFB, ZNF273, SLC13A3, TAF15, GTF3C6, FBXW9, FBXO2, RPL14, CCDC93, CHMP4C, TTC13, CSNK2A2, DBT, RAB3D, KDM3B, COG1, TM2D1, ZNF500, NMRAL1, RFLNB, EIF3E, FBXO5, SAAL1, GALNT3, RPGRIP1L, DMTF1, N4BP2, CAMLG, CPSF2, RIN2, TMEM223, TMEM14A, CHAC1, SF3B3, NLK, GABARAPL1, FAHD2B, AK3, GPT2, AIDA, MARCKSL1, RIPK2, PAICS, TMEM14B, CTSB, NIPSNAP3A, FLCN, CDC42EP4, RAB12, RPL8, SPTLC2, KIF9, SLC2A12, EPC2, ICE2, SNX14, C9orf152, KLHL24, NKRF, CCSAP, MBD1, GTF2F2, ZNF430, RRAS, PRXL2A, RPL7, BLTP3B, CYB561, RNMT, BAMBI, ZNF331, ACKR3, POC1B, CCDC174, NSUN4, SH2D4A, SMC3, WDR35, CERS2, ZNF212, DHTKD1, RARA, TRIM59, TMEM14C, TRIM66, RASA1, RPS23, TPCN1, VWA1, MPDU1, PDK1, GPX4, PMS1, PDE6D, PTAR1, GGCX, SSR2, PCYOX1L, ZFC3H1, LNPK, RNF2, GSTK1, COG6, SEMA6C, ABHD15, EFHC1, MLPH, RIT1, CCAR1, ZMIZ2, CENPH, MINDY3, SLCO4A1, MNS1, ANKRD16, GPR135, YES1, TANGO6, EMP2, NBPF12, MRFAP1L1, ANAPC16, RPRD1A, EIF1B, PLEKHH1, TCTN3, ARV1, RPL36A, PHKA1, MTIF3, CSNK1E, VTI1B, LENG8, TLK1, AAMDC, STN1, APH1B, ZMYM5, MAGEF1, TMEM126A, FBXO11, GLUL, TTPAL, ARPC5, ETFA, ACAD9, TOMM20, NADSYN1, RCOR3, MAT2A, FOXA1, CLDN4, DCTN2, RMDN1, ZNF592, TRAK1, PFKL, CENPV, HDAC5, SERP1, FBXL12, RPUSD4, ZNF606, GOLGA8A, AQR, CARHSP1, SRSF5, THEM4, KRIT1, EPB41L4B, CTDSP1, RAB20, PRUNE2, FIZ1, NOTCH2, FAM219A, TRIM41, NSA2, MCL1, NUDT2, AASDH, ATP11B, MND1, RNF123, MGA, TBC1D5, MGST2, RPL13, ZNF248, FHIP1B, STC2, PBDC1, BCAS4, ABI2, MCFD2, SINHCAF, SP3, ADAM17, TMEM218, ZG16B, DDX5, NFYB, PRKX, DSEL, SRD5A3, SETD5, SEMA4A, C1orf198, ABCB7, GALK1, SIRAL2, ZDHHC9, DCAKD, RAB40B, ZSWIM7, WSB1, RGS10, RSRC1, SEMA4C, SDHD, TMEM52, SNUPN, SPDL1, TTLL3, PFKM, ITGB1, GTF2H2, TP53, NUDT9, SGSM3, NIT1, DYNC2I2, ARG2, TRIM62, CIZ1, PTK2, MFF, YEATS4, UBFD1, DNPEP, HIP1R, DHX40, ATXN10, RFNG, AHCY, IMPA1, CYFIP1, ECPAS, XPO5, RTTN, PDHB, ERLEC1, GPBP1, ZNF217, CKMT1A, ACAT2, USP34, RANGRF, VPS37B, MRPL22, CRAT, PIM1, KDM4A, BEX3, UBR3, COX10, ANXA5, GNG7, ZNF134, MAL2, MLF1, ARMCX3, MIS18A, TRIB3, CEP57L1, HMGXB4, KLK4, ERGIC3, MYO1C, TATDN1, COA1, ZBED3, RTL8C, RPS3, MTUS1, CNTROB, TNKS, ADIPOR1, RPS15A, RNF41, SLC25A6, RBM15, IST1, SDHAF4, SLC31A1, ALG6, LDHA, GLYATL2, NUDT3, CEBPD, RPL39, CCNB1IP1, ZDHHC2, ZBTB4, HMGB2, NBPF15, ZDHHC17, DGLUCY, LSM14A, NAA40, IFT54, LRRC26, ALDOA, RAB13, WNT10B, RPL6, ATIC, BRAF, RBM26, CANT1, UQCC6, PLA2G12A, ZNF414, CDT1, PARL, CTBS, UGT2B10, CLCN2, EXOSC8, MPLKIP, TMEM9, RAB32, GEMIN8, LRFN3, NDE1, SNRNP27, CENPO, SCRN2, CMBL, DIPK1B, QTRT1, CDC5L, STEAP1, DUSP1, SECISBP2, SNRPA, CTSH, PCBP1, ATP5F1A, TTC14, NFKBIA, MYO9A, PATZ1, MOB3A, RGMB, FARP2, ABHD3, NCK1, PDLIM7, STAU2, GOLGA5, RAB11B, ATL2, PHF20L1, SEC63, HMGA1, TRAPPC9, UBE2A, AVEN, FIS1, ZNF24, GARRE1, HDHD2, MAPT, CUL5, DDOST, RAB11FIP1, NDUFS1, RPL32, ST3GAL4, ARL6, CFAP69, SLC25A3, DENND2B, DCAF16, SQSTM1, SLC25A45, EIF4H, SLC16A2, MNT, MRPS10, SRSF11, ARMC10, PSMD5, HSPB1, ALG8, C2CD2, ARHGEF11, PHIP, CBR4, RFX5, PCM1, POGK, NDUFAF7, SPATS2, AP4M1, AURKB, TRNT1, FLOT2, ADSS2, WDR13, CNOT6L, WDHD1, STX3, ECI1, SLC75A1, ACACA, CCNL2, MRPL51, ST7, TPD52, PHYKPL, JMJD1C, ARK2N, CAB39L, MTREX, GAL, TINF2, OSTC, NRARP, CYP2R1, CDK20, XYLB, CDC42SE2, RMND5B, TMEM59, ZNF616, RHOBTB2, HBS1L, UBE2E3, PGPEP1, GPHRA, TMEM123, SUN2, BLZF1, CENPP, SPATA7, GOLPH3L, RAB11FIP3, MICU1, NAIP, TRIM5, STUM, SLC20A1, CCNG1, HMG20A, MIMS2, HDAC1, ARL6IP1, DCTD, KIAA2013, LDHD, IFI35, MRPS14, RBM12, IFT46, ALG9, NAA38, TRIM32, RCL1, ALDH3B2, MAGEA10, ERGIC1, TPR, STAT5B, BOD1, RAB5B, ENTPD4, NUDCD1, TMEM41B, PRKCSH, ZNF518B, MCPH1, NME5, H6PD, ADNP, RAB5A, QKI, SRSF6, BAZ2A, ATP1B1, PTPN4, C1orf115, CFAP70, GDAP2, ZNF839, NUFIP2, ZC3H7B, SEL1L3, MCM3, ALOX15, PLEKHB1, WDR75, MRPS27, IFT22, SLC25A36, CRBN, ZBTB7B, GPR137B, EGLN1, FKBP3, ZNF780A, TMEM186, RPLP1, ERI2, PTPN12, MARVELD3, GDE1, CBS, PIEZO1, ZNF3, PIAS3, NPTXR, IQGAP3, PPP2R2A, ST3GAL1, RPL34, RPSA, NQO1, MRPL39, C21orf58, SMC2, RABEP2, ARFGEF3, MACO1, TPT1, CCDC78, SMAD4, CEP83, SFXN3, CDKN2AIP, FBXO41, C1orf50, RNF20, RPS29, CTDSP2, LMTK1, CNPPD1, TPGS2, SLC39A8, MKI67, RBBP5, EPM2AIP1, ENO2, MAP4K5, LETMD1, EIF2B1, SGSM2, GADD45G, UCK2, RPL23, DHX36, TOB2, MDM4, EXOC4, FKTN, RPL9, ENO1, HGD, RNF141, YIPF6, ADCY1, TXNIP, ACO1, CUL4A, MAPKAPK5, COQ2, TTF1, TBC1D8B, RBM33, GMNN, HEXD, LDAF1, TMEM94, HNRNPA1, AADAT, POLR1C, DALRD3, TXNDC9, LRRCC1, RPF2, ANKZF1, LONP2, GMEB2, ZXDB, DCAF10, NCS1, IRF2BP2, SP100, RAB6C, FBXO9, AFMID, ZNF227, SLC25A17, FN1, UPF3B, MCMBP, CERS4, RNF216, ZKSCAN1, IFT25, KLHDC2, SENP1, SBK1, POLR2J3, POMT1, ADK, TMEM39A, TIMM9, MON2, EIF4EBP1, FZD6, RIC1, MBLAC2, PCED1A, NRF1, RNF208, CLCN3, ACADSB, RPS7, NOB1, ECD, FEM1C, ADAM10, ZNF74, RPRD2, JUND, KIF1B, KIF3A, GTF3C4, PITPNM1, SFT2D3, SAT2, LARS1, SOX4, VAMP2, ASIC1, SAYSD1, PYCR2, CDK12, NSMCE2, XPO7, SHROOM3, RPP40, ZER1, SNRNP35, BCAP29, SNW1, NECTIN2, TFPI, DHPS, SLC27A1, RAD50, SCCPDH, FAF1, CDC42EP2, LARP6, PRMT3, PKM, SAP30, MICOS13, LTBR, GNPTG, HES4, DYNC1I2, NUDT8, GNB5, ZNF444, CDK5RAP3, CCNA2, ALKBH5, SHISA4, NEK9, LITAF, CCNC, UGT2B11, SFPQ, PLOD1, PGM3, SERTAD2, AMPD2, SLC1A5, ZNF780B, INSIG2, ATF6, AIG1, CRNKL1, KIF3B, CFAP298, PCGF3, ZNF773, RACK1, C8orf33, TMEM259, VPS8, UTP14C, PSAT1, ZNF787, ZNF507, CTTNBP2NL, UBE2R2, AGAP1, COPB1, EIF1AY, PEX7, ERCC8, AIMP1, PPP2R1B, ZNF691, FLVCR1, TSLIG2, SMCO4, RNF103, HNRNPH1, EMC2, RHOQ, CPSF1, SUMO2, DNAJC22, ABL1, TBC1D16, ARHGEF26, KIF11, METTL6, LONP1, GRAMD1A, AJUBA, SIAH1, IFT52, PMPCB, TOX4, PPIH, FBXW7, SIRAL1, SYT7, VPS37A, PDPR, YTHDC1, ACAT1, COX7C, ERI3, ADI1, TMEM134, KCTD20, SRRM1, DESI1, EOLA2, CEP152, ZCCHC8, CAND1, DDT, SPON2, CDCA4, LARP1, PSMG2, RPL18A, SCAF8, SYPL1, PPP1CC, CTSZ, TJP2, ERGIC2, TNFRSF10C, SND1, RPL4, CTDSPL2, RPS8, NACA, NDUFS4, CFDP1, CTH, WDR31, RIMKLA, DCAF5, KLF9, DEF6, ZNF219, TMX1, RFC1, ZMYM2, RINL, TATDN3, TOP2A, DPY19L3, PANX2, PSKH1, THOC5, NAAA, GEN1, NDUFS6, NTAQ1, RPS12, ZNF426, AK2, FAM120AOS, PLPP1, OSGIN2, POT1, GFPT1, HEXA, CLDN3, DMXL2, NUCKS1, PPP1CB, LRCH3, HECTD4, EIF4ENIF1, OTUB1, SHARPIN, RPL27, DYRK2, ANKRD42, REPIN1, CTNND1, GMPR2, SOX12, RNF187, CETN3, RPS6, SNX6, MRPL3, RTL8A, ZBTB44, FBXO36, POLR1D, TMED4, PGK1, DNPH1, ERG28, PDS5A, NADK2, MED23, DNAJC24, GNL3, TMEM254, CDC25B, WDR41, TSPAN31, EPB41L1, GPALPP1, MAPRE1, CCDC74A, TRMT10B, DARS1, IRF6, VOPP1, FAM120B, LRRC28, NEDD1, PAQR4, ZNF627, CIART, DR1, IDH3G, MEX3C, ZBTB39, ACOX3, STXBP1, ZNF71, NUP88, EFNA5, SMUG1, CLHC1, JMY, SMAP2, BCHE, RBM5, RSAD1, EMB, OGFOD3, PGAP3, DELE1, SGSH, PTCD2, LIMA1, MRNIP, AK4, EIF3L, TATDN2, TMEM243, H3-3A, PKN2, SETMAR, PHB2, CSNK2A1, PLEKHA5, DDR1, DRAM2, ASTN2, TRIP10, MORC2, MCUR1, ENTPD6, ZNF35, FANCD2, CZIB, FAM13A, PBRM1, POMZP3, UBE2D3, KDM1B, DAZAP2, METTL4, ANP32B, ENTPD5, ALDOC, LRRC40, CHD1L, GDF15, AGO1, ACADVL, IKZF4, CDK8, MTFR1L, FTH1, PLK2, RTRAF, LARP7, ASB13, SCAMP1, FBXO46, TIMP2, ARIH1, CHRAC1, ATRX, NANP, TRAP1, RAB7A, SH2B2, RSPH3, GCC1, PWWP2A, ESYT2, EPOR, ZNF607, POMGNT1, ABHD2, AREL1, CTSV, TBL1XR1, ARB2A, RBMX2, DNAJC1, KDELR1, UGGT2, SYS1, BCAS2, DTNA, PSRC1, SEMA4F, DIS3L, FANCA, ALKBH2, THAP5, SYTL4, TCF25, COX7A2L, ANKIB1, SCYL3, INTS6, FASN, LSM12, CRTAP, LPP, LIG1, LYRM4, TTBK2, ACP6, ASMTL, ATXN7L3B, CKAP5, ZNG1B, IMPACT, ZNF678, EBPL, TGIF1, COPS8, ZNF558, ZMYND11, SDHA, PARP1, TDRKH, ACOT2, MGMT, NUBPL, TOPORS, WWC1, KIAA1143, TMEM230, VPS4A, MRPL9, ZNF667, GMPS, S100PBP, CKB, TGOLN2, CLN8, PUM2, NPEPPS, IFT38, CDC16, ACTG1, DENND11, CTNNA1, SPICE1, NCAM2, ITM2B, MAN1B1, BLOC1S6, PRKAB2, CUL7, PBXIP1, ENTPD2, NIPAL3, ZFYVE21, GNPNAT1, CUEDC2, DBP, RPAIN, MYLIP, CALM2, SF1, THOC3, ATXN3, RPL11, IRF2, SIL1, GABARAPL2, SRSF4, FNBP4, SNAPIN, BCOR, CDCA7L, LEO1, VASH2, ZNF281, AKR1A1, BTG3, NHSL3, CDADC1, TSPAN33, ABHD17C, RPL24, LRRC8D, RPS27, DDX17, NDUFS5, RFC5, DNAJB5, ANO10, ISG20, KIF5B, RHOV, THOC1, ZNF277, PHC3, CCDC18, LMNB1, FGD1, WSB2, ZNF32, RNF145, DIXDC1, TMEM42, SEC22A, SERBP1, RBBP7, CBX5, ECHDC2, BARD1, TMEM120B, SHFL, LRRC27
